Paper: PMC7455000
Source: Rummagene, which extracts columns of genes from supplementary tables. Genes are given as human symbols even where the study used another organism, and not in the table's order.

Column: pgen.1008990.s021.xlsx-CDC5_C-AME1_ts_suppressors_23_C-Gene_Name
Caption: (287 geneΔ mutants and 43 ts mutants; 330 genes in total; S9A–S9D Fig and **S4 Data**)  CDC5ΔC-AME1 and CDC5 suppressor data.Mean growth ratios, from four replicates, of pGAL1-CDC5ΔC-AME1 (pHT568) and pGAL1-CDC5 (pHT573) compared to pGAL1-empty (pGAL1-empty) are shown for each deletion and temperature-sensitive (ts) mutant. The colony sizes are normalized to the plate median colony size, which results in a conservative estimate of suppressors. The strength of suppression is organized by growth ratio of 4–6 as weak (+), 7–9 as moderate (++) and 10> as strong (+++). Growth ratios of <4 were not considered as suppressors. The individual suppressor data (deletion strains and ts mutants at 23°C, 26.5°C and 30°C) is split between tabs.(XLSX)  Click here for additional data file
Genes (16): DPM1, CLEC14A, SUPT6H, MCM4, SLU7, CETN3, CGA, SF3A3, TTC4, SCD5, MOB2, DDX19B, SMC4, USP6, RBM28, MNAT1

Column: pgen.1008990.s021.xlsx-CDC5_ts_suppressors_30_C-Gene_Name
Genes (5): USP6, MNAT1, CDC5L, CETN3, DDX19B
